Paper: PMC9716751
Source: Rummagene, which extracts columns of genes from supplementary tables. Genes are given as human symbols even where the study used another organism, and not in the table's order.

Column: 13046_2022_2541_MOESM3_ESM.xlsx-Differential_expressed_Genes-gene_name
Caption: To explore the target genes of SNAI**2**  Additional file 3
Genes (373): MMP15, H4C11, TNFRSF1B, SAPCD2, SPINT2, SORCS2, B4GALNT4, PFDN4, DAPK1, C1orf116, IGFBP3, TSPAN15, MYO5C, CELF2, WNT9A, TMPRSS3, METRNL, LIF, PPFIA4, FN3K, HNF4A, SRMS, LCN2, SLC9A7, CLK1, INHBB, SNX33, RNF223, ADCY3, EEF1A2, SMARCA1, NEURL1B, MEGF6, COL7A1, ABCA2, ZNF524, NUP210, PODXL, FOXO6, ADCY6, GLT8D2, DPEP1, RPL26L1, RTL10, IGFBP1, FA2H, LSM10, PHOSPHO1, PPP1R18, TSPAN1, CLDN4, VAV2, STC2, GRAMD4, TEKTIP1, DUSP2, CT45A10, MYL11, TMEM158, CADM4, KRT81, ACTG2, STC1, POLE4, SLC45A4, SEMA4B, ERMP1, CELSR1, TMBIM1, ALPG, VEGFA, TAGLN, CPLANE2, ECM1, INSIG1, ITGA3, TRIM29, QSOX1, COBL, XK, HSPB3, SLIRP, RGS3, PIK3CD, PCDH1, LGR4, TOB2, AKAP12, MANSC1, MT1E, FUOM, SNAI2, REEP6, MCUB, ST8SIA4, FAM110C, ADGRG1, SLC6A6, IQANK1, INSL4, EEIG1, ANXA9, BKGD, GUSB, ARRDC3, SAMD10, KCTD11, KIAA1671, SQOR, HSPG2, UNC5B, ELF3, ATP6V0E2, EGFL7, BIRC3, YBX2, CXCL16, SECTM1, TTC13, ZBTB4, SLC25A23, CALD1, GZMM, DEFB1, E2F2, ALOX5, PARD6A, ABCA3, LOX, NPTX1, CCN1, EFNA3, IL11, ABCC3, SLC1A1, ZFP36L1, PNMA2, MROH6, DMTN, NDRG1, DEFB131B, CPA3, LSR, LLGL2, CFD, EDN2, F11R, EFNA1, GDF15, KRT80, ZXDB, INAVA, TNFSF9, BCAM, ITGB2, TIPARP, GAL3ST1, SYT12, ZBTB7B, EBNA1BP2, CXCR4, NOG, TESC, FAM167B, ARHGEF4, NOXA1, SLC7A2, ERRFI1, CCNG2, PPL, PPP1R14C, GPRC5A, TRAPPC9, CRYBG2, TMEM38A, AHNAK2, NBEAL2, DMPK, COL4A4, FSCN2, KCNJ18, SLC12A7, GSE1, FYCO1, B3GNT3, DKK1, CCL5, ESRP2, RND3, FAM20C, ITGA2, IQSEC1, SMIM26, INSIG2, ENO2, H2AC14, SLC27A2, GLIS2, A4GALT, LHX4, PTTG1IP, ARFGEF3, PPP2R2C, RIPK4, PCSK6, GGT1, SSTR1, SH3GLB2, CDT1, FZD10, CDKN1A, PFKFB4, B4GALNT2, RPP40, CCN5, PC, RTL6, LOXL2, RHOB, CSAG2, FBLN1, SLC6A8, PKN1, EHF, ABHD8, DENND1C, ZNF503, AGPAT3, KRTAP20-2, ZMIZ2, OTULINL, CSF2RA, KCNJ11, IQGAP3, CELSR2, DAG1, AIRE, PRTN3, ESAM, TINAGL1, FLNB, SORT1, C1orf53, PDGFB, DDIT4, TNFAIP2, HSD3B7, PPP1R3G, SPINK6, ABR, PCK1, GADD45A, PRR15, MVP, C4BPA, SH3BP2, CSTA, RBCK1, RGS2, PGPEP1, MPZL2, BIK, HDAC6, SERPINE1, CBFA2T3, RNF208, TOR4A, BHLHE40, HAGH, MTUS1, LGALS9B, TTYH3, RBP5, MUC1, RBM3, ATP1B1, ZSWIM4, CLDN1, CP, PIM2, ADAMTS1, ITGAD, CDH5, C3, GPNMB, TLE6, OLR1, ALPI, MSLN, ID3, H2AC21, CASTOR2, PKP2, PHF13, HLA-B, SLC2A1, TMEM45B, TJP3, CA9, MYO15B, ADAM12, JUN, EPPK1, MAFK, SYNGR2, NIPA1, CBX6, NUPR1, BMAL2, OSMR, PDZK1IP1, LAMB2, NPNT, MISP3, KCNK15, ARHGAP45, SGPP2, LOXL4, UFSP1, MAL2, ANGPTL4, SLC5A3, MST1R, ID2, THBS1, REPIN1, SERINC2, PTPRF, IGSF3, GRB7, CLSTN1, MFSD6, SCNN1A, TLCD4, SPANXB1, GNGT2, ZNF581, NCR3LG1, LMTK1, SEMA3B, RAB40C, ORAI3, GPC1, CDCP1, RASSF2, THEM6, MLXIPL, POFUT4, ABCG1, TOP6BL, LAMB3, PLS1, MB, RHOU, WNT7B, ADM, PLLP, GPRIN2, MYL9, MAN2A2, CCN2, ERBB3, LRRC26, ITGB4, PTGS1, AGPAT2, KRT34, PTK6, TLE2, H1-0, ZDHHC2, NPDC1, ULK1
